Source: Rummagene, which extracts columns of genes from supplementary tables. Genes are given as human symbols even where the study used another organism, and not in the table's order.

Genes (50): MT-ATP8 MT-CO1 MT-CO2 MT-CO3 MT-ND1 MT-ND2 MT-ND3 MT-ND4 MT-ND4L MT-ND5 MT-ND6 NDUFA1 NDUFA12 NDUFA13 NDUFA2 NDUFA3 NDUFA5 NDUFA6 NDUFA7 NDUFA8 NDUFA9 NDUFAB1 NDUFB1 NDUFB10 NDUFB11 NDUFB2 NDUFB3 NDUFB4 NDUFB7 NDUFB9 NDUFC2 NDUFS2 NDUFS3 NDUFS4 NDUFS5 NDUFS6 NDUFS7 NDUFS8 NDUFV1 NDUFV2 SDHA SDHB SDHC SDHD UQCR10 UQCR11 UQCRB UQCRC1 UQCRC2 UQCRH
Column: kiad108_supplementary_data.xlsx-Supplementary_Table_S1-Unnamed_3
Caption: and metazoan, but varies with the type and number of accessory proteins (Fig. 1, **Supplemental Table S1**)  Click here for additional data file

Paper: PMC10231475
